Source: Rummagene, which extracts columns of genes from supplementary tables. Genes are given as human symbols even where the study used another organism, and not in the table's order.

Genes (15): DCAF8, EIF3I, MFN2, VPS35L, ANAPC7, CREB3L2, CSPP1, RNFT2, CSNK1G1, SCAP, CTNNA2, NOL10, FAM120B, GARIN1A, TPST2
Column: GHFBB-14-141.nxml--Host_gene
Caption: common DE genes were found in both datasets that showed the same dysregulation direction (**Supplementary Table 1**)SBSPONARG2ACER3TMEM9BRAB3BFBLN1PLXNC1IL10RAAKR1B10RASSF2TMEM140IL1R2APOENRAP

Genes (14): IL1R2, TMEM140, SBSPON, NRAP, RASSF2, RAB3B, APOE, TMEM9B, ARG2, IL10RA, AKR1B10, PLXNC1, ACER3, FBLN1
Column: GHFBB-14-141.nxml--Gene_symbol
Caption: common DE genes were found in both datasets that showed the same dysregulation direction (**Supplementary Table 1**)SBSPONARG2ACER3TMEM9BRAB3BFBLN1PLXNC1IL10RAAKR1B10RASSF2TMEM140IL1R2APOENRAP

Paper: PMC8101520
